Paper: PMC8748772 (part 3 of 6)
Gene lists read by software from the paper's tables and supplementary files (Rummagene). Names were converted to human gene symbols, whatever the organism studied; row order is not kept.

Column: 41467_2021_27778_MOESM6_ESM.xlsx-SciProChip_PC9_1_cell_batch2-Unnamed_41
Caption: single cells acquired from two batches of cell cultures using two chips (Supplementary Data **3**)  Supplementary Data 3
Genes (944): DSP, DNAJC9, TXNDC12, PDAP1, HAT1, RPL15, AIMP2, XRCC6, ALDH9A1, PDCD6IP, CBR1, PSMD1, PSMB4, TBCB, PEA15, PABPC4, DPP6, PPL, NUCLEOLIN, RAB14, NUDT5, EIF3B, POR, EIF2S3, OGDH, TBL1XR1, GSN, TPI1, PKM, PDIA4, MYH14, RAB5C, HCCS, SF1, MCFD2, KRT9, SUB1, DNAJB1, RPS24, PSMB3, SRSF1, NDUFS3, UPF1, UBQLN2, UQCRC1, TIMM13, LMNB1, DSC1, TXNL1, RPLP0, GLRX, RPL24, ALB, FAM194C, TOP1, EIF2S1, DAD1, ALDH7A1, SLIRP, RACK1, FBL, TACSTD2, PSMD7, KRT16, RPL29, UGDH, AKR1B1, ABCE1, APMAP, ACO2, RPS12, MAP2K2, TMEM109, PGM1, PHGDH, CEACAM5, MATR3, TRA2A, ACOT13, SKIC8, YWHAE, DNAJC10, RPS9, RDX, USP14, TPD52L2, PRPF8, SSRP1, PGLS, PRSS3, UBA1, RBBP4, VDAC1, RPL31, RALY, TTLL12, HPCAL1, SOD2, EIF3J, ATL3, EIF3G, CDC37, DHX15, SRXN1, NCCRP1, RPS11, EEF1A2, KRT8, ECHS1, LGALS3, GTF2I, ARF4, PSMA4, RPL3, UGP2, COPA, ALYREF, SQOR, PFDN6, CALU, USO1, DUT, SNRPD1, SND1, DDX1, TNPO1, FAU, FAN1, EIF4A3, COX5A, ALDH1A3, GSPT1, SF3B3, ARPC1B, SEC22B, SYNCRIP, SLC25A24, UBXN1, MGST1, NAA50, RCN1, ARCN1, PSMA2, LCP1, LTA4H, EPHX1, AKR1C1, MCM5, ANP32A, PSMD5, CAPN1, SUPT16H, MKI67, OXSR1, MYBBP1A, SCAMP3, RPS19, PRMT1, PTBP1, GLS, ABHD10, PLIN3, RPS25, DARS1, S100P, YWHAG, MCM2, NEDD8, HNRNPC, PPIA, RPS3, PDIA3, S100A11, GLO1, YARS1, STIP1, HSPB1, PGRMC1, XRN2, RANGAP1, NRDC, CANX, TXNRD1, SKP1, TUBA4A, OAT, HNRNPU, PAIP1, CCT3, KPNA2, MBOAT7, PFDN5, PBDC1, CHCHD3, ETF1, GMPS, NNT, LETM1, PSMC3, ALDOC, MAPRE1, RPS18, NDUFV2, QPRT, DDOST, SSB, KRT5, SNRNP70, NDRG1, NMT1, CAPN2, DDX39B, GCLM, TIMM50, PPT1, EBNA1BP2, S100A7, BZW2, EIF4H, DDX39A, ACTR2, CHP1, RPN1, MYOF, TMPO, PDCD10, CHMP4B, SPTBN1, ETHE1, PSMD6, PSME3, FDPS, GLOD4, PAICS, PSMB6, RPSA, EIF4A1, TARS1, PDLIM1, RPL36, HMGB2, ECH1, HSP90B1, ECI1, EIF3D, TPM3, RBBP7, GFPT1, TXN, EIF5, CCT7, RPL17, RPL35A, RAP2B, CSE1L, PSMC2, SSBP1, GAR1, PSMD13, CAP1, NCEH1, XPO1, PLS1, YWHAQ, SPCS3, PAFAH1B2, CORO1B, ARPC4, TGM2, ARPC5L, RPL23A, HSPE1, TRIP13, YWHAZ, S100A10, ATP1B1, AKT1S1, NLRP2, RPL8, PABPC1, GANAB, ADSS2, PSMB5, CNDP2, HNRNPD, BANF1, HSPH1, PSMB2, HSD17B12, LRRC59, PSMD8, RPL35, MIF, STRAP, CAST, CISD1, G3BP1, RPL5, MVP, PCBP1, VDAC2, PSMA6, MCM3, JUP, SERPINB1, EIF3F, TMED10, CORO1C, ANP32E, NONO, LUC7L2, EGFR, RPS5, CTNND1, NSUN2, DBI, SH3KBP1, DYNC1LI2, NSFL1C, RPS3A, DDX46, PPP1CA, PRKCSH, KPNB1, ACTN4, HNRNPH3, IMPA2, KHDRBS1, TFG, CAPZA1, PSME1, ITGA6, PDLIM7, ANXA5, FXR1, KIF5B, SEC11A, PFN2, SERPINC1, ELAVL1, HNRNPA0, KARS1, HNRNPA3, DSG1, EIF2S2, CCDC6, HNRNPK, PSMD11, STAG2, PPA1, TUBB, ANXA1, LMNA, NDUFB10, DTD1, RPS2, HSPD1, MAT2A, ATP5F1B, NOP2, BUB3, SPTAN1, RALB, GSDMA, LMAN1, CAND1, RPS10, SLC25A3, EIF6, RPN2, PSMC6, GAPDH, IQGAP1, STMN1, LRRFIP1, VAT1, C11orf98, FLG2, COX5B, LGALS3BP, BIN1, SF3A1, TOR1AIP1, RTN4, SSR1, TP53, MYH9, RPL23, PPIH, HUWE1, RPL10A, OLA1, ANP32B, IPO5, HARS1, TRIM25, ANPEP, COPB1, VIM, FSCN1, FKBP1A, CLIC1, ERO1A, PTGR1, IARS1, NSDHL, PHB1, SERPINB12, RAB21, LASP1, ANXA11, THRAP3, WDR1, ARHGDIA, EIF3E, C1QBP, AK1, MAP4, TRIM28, PITRM1, CCT4, AIFM1, DCD, CDK1, UBE2S, RPL14, SET, ETFB, GRPEL1, MAPK1, NOP58, MT-CO2, PRKAR1A, RPL34, NPLOC4, PNP, ELOB, PFKP, SNRPA, ACOT7, CAPRIN1, HADHA, H1-0, EFTUD2, FKBP2, DDX3X, GIPC1, MYO6, RPL38, CCT6A, SRSF9, DLD, RAB1B, RPS15, FAF2, EEF1G, G6PD, ABCA12, AHNAK, BOLA2, MCM4, TFRC, UMPS, NPM1, DDB1, GDA, SF3B1, HNRNPAB, ITGB1, PA2G4, FUS, PSMA1, ARL1, CPNE3, ACTR3, MYDGF, P4HB, PSME2, EEF2, ARHGDIB, CARHSP1, HDGF, CHMP2A, ACSL3, CD44, NLRP5, CALM1, ALDH3A2, RANBP1, CLUH, PPM1G, PPA2, RPS21, KRT6A, TOP2A, EFHD2, MVD, SERPINB5, SRSF7, CBX3, PLOD3, PRPF19, PRXL2A, LAMP2, PGD, NCBP1, TSN, ACADVL, CTSD, EPPK1, AKR1C3, RPL30, RAD23B, HSPA5, MSN, CFL1, NANS, F11R, GSTM3, CLTC, KRT1, EPRS1, KRT2, TMOD3, AP2B1, ATP5PD, APRT, CRABP2, DCTPP1, SF3B4, CHORDC1, COPE, HADH, RPL4, HSPA8, SERBP1, DDX21, RUVBL1, SBDS, CAB39, LRPPRC, UQCR10, PIP, EIF4G1, AKR1C2, DDX5, CKAP5, ANXA3, KPNA4, KRT19, SOD1, RPL11, AHSA1, SLC2A1, RPS20, LDHB, COX7A2, HSD17B4, PLEC, HMGA1, EIF3A, FKBP4, CDC5L, MCM7, VCL, TWF1, TCP1, RBMX, RNH1, TALDO1, MRPL12, ILF2, YWHAH, CSNK2A1, VAPB, GLRX3, FLNB, TWF2, HSP90AA1, RPL12, CDKN2A, USP5, AHCY, ABCD3, RPL9, EIF3K, ADK, KTN1, ARFIP1, S100A8, WASF2, PSMD14, GOT2, COTL1, HSP90AB1, PITPNB, AARS1, RPS15A, SYPL1, EIF4A2, ATP2A2, SCP2, ATG3, KYNU, RARS1, AIMP1, DPP3, PSMD12, RPS28, HSPA4, CTSC, TRAP1, HNRNPA2B1, SLC25A5, GPRC5A, EIF2AK2, RPS4X, SRP14, SNRNP200, TPT1, GPI, SNRPE, ANLN, PHB2, ARHGAP1, ASS1, ANXA2, FARSA, TUFM, CALR, PSMA7, CDC42, MRPL49, COX4I1, GNPDA1, UBE2I, UBE2V1, RRBP1, UQCRB, PTMS, POF1B, SORD, TCOF1, U2AF2, HYOU1, IPO7, PRDX1, RPS14, TRA2B, PSMC4, ATP1A1, ACLY, RPL18, CKAP4, IARS2, RPS6, LARS1, RSL1D1, PPP1R7, ARG1, PFDN2, RPL7A, COPB2, FLNC, MCAM, RBM8A, JPT1, MDH2, TPD52, FARSB, SARNP, DYNC1H1, PYCARD, RPL13, YWHAB, MGST2, STT3A, TAGLN2, EIF3I, ATP5F1A, NPEPPS, MCM6, RPL22, HNRNPR, MDH1, BLVRB, CAVIN1, CMPK1, CD9, CSRP1, SNRPD2, RTN3, DBN1, HPRT1, ACAD9, DLST, RPS7, PSMA5, KRT14, RPS27, EIF5B, MAP2K1, CAPNS1, PFN1, DTYMK, UQCRC2, TUBB4B, NAP1L1, ARPC5, TXNDC17, SPCS2, AKR1B10, ST13, UBE2K, TGM3, XRCC5, CACYBP, PPIB, SHMT2, HMGB1, PAK2, ETFA, HNRNPM, PCNA, GSTP1, PSMD2, MYL6, EZR, BAG3, ENSA, LMNB2, NASP, CS, PSMC1, MYO1B, NAMPT, PYGB, CYB5R3, MYO1C, ALDH3A1, CCT2, PSAT1, KRT17, RCC1, API5, PSMD3, MLEC, PSMD4, SLC3A2, SRSF3, FUBP1, EMG1, ALDOA, RPL18A, PRKDC, BSG, SNRPD3, HDLBP, HNRNPL, KRT78, NKRF, HINT1, GART, PAFAH1B1, PSMB8, PAFAH1B3, UCHL1, NOP56, EEF1B2, KRT77, FH, NARS1, ACO1, TBCA, NME1, RAB2A, HSPA9, SERPINB6, UBE2N, ILF3, LGALS1, MAP1B, FLNA, MYADM, SUCLG2, GDI2, CCT8, RUVBL2, TM9SF2, RRP1, SF3B2, PRKRA, ACP1, NIBAN2, ATIC, SPEF2, ITGB4, KRT7, SUGT1, CNOT12, ITGA2, TST, CSTB, RAN, CCT5, HEBP1, RAB7A, H1-5, ARPC3, FKBP10, HM13, PRDX5, H1-10, RPL10, TKT, FEN1, BAG2, ATP5PO, GPD2, PCBP2, PPIF, DNM1L, DHX9, PRDX3, PTPA, S100A4, MTHFD1, MACROH2A1, PRDX2, HK1, NUDC, NQO1, CDV3, FASN, SFPQ, RPS23, PIR, VARS1, ARPC2, LAMP1, ENO1, ATP5F1C, GSR, CTPS1, DSTN, RPLP2, RPL7, PFDN1, VDAC3, DYNC1I2, PKP1, PTGES, EIF3L, PEBP1, PGK1, PDIA6, GSS, SFXN1, ERP29, GALNT2, SSR4, KHSRP, RPS13, F3, LSM2, HNRNPF, RPL6, NUDT21, CALB2, SMC4, PDCD6, GSTO1, CAV1, EHD1, RPL32, H4C1, DDX17, DDX47, KRT10, RAB10, RPS16, RAB1A, BZW1, IMPDH2, RPS8, TPR, HSD17B10, PABPN1, SH3BGRL3, PRDX6, CLIC4, CAPG, EEF1D, CAPZB, TOMM34, KRT80, VCP, HNRNPH1, CNN2, RAC2, COPG1, SLC25A6, PSMA3, IDH1, SRI, TES, SFN, ORC3, S100A16, OTUB1, SERPINH1, ACTN1, PDCD5, LDHA, PPP2R1A, KRT13, CASP14, ALCAM, KRT18, RPL27, PSMB1, TMED5, LEPR, FAM162A, DEK, PSMC5, DNAI7, EHD4, CTTN, RPL27A, NACA, MAT2B, GOLM1, HACD3, HMOX2, ARF6, IL18, PTPN1, SRM, PARP1, SRSF6, OCIAD2, PLS3, RTCB

Column: 41467_2021_27778_MOESM4_ESM.xlsx-iProChip_PC9-1_cell_DIA-Unnamed_3; 41467_2021_27778_MOESM4_ESM.xlsx-iProChip_PC9-5_cells_DIA-Unnamed_3
Caption: systematically evaluated the iProChip-DIA performance for proteomic profiling of PC-9 cells in chambers with **1**  Supplementary Data 1
Genes (1446): NARS1, CAPN1, CD58, RTCB, GMPS, RPS15A, ATP5F1B, SNRPB2, DARS1, AP1B1, RPL32, SEC31A, ALCAM, DNAJA2, MBOAT7, IRGQ, TBL1XR1, EIF2S1, ARPC3, PFKP, ACTN1, NAA50, UBA3, SRM, IRF2BP2, PFDN6, CHMP4B, C3, MYO6, COX6C, PSMD4, CNOT12, STT3B, ALDH16A1, TMPO, YBX1, ANP32E, H1-10, DDX21, ME2, MAT2B, FKBP1A, SRPRA, AKR1C2, CYB5R3, PPL, POLR2L, PPP4C, PPME1, RAB25, YWHAE, KRT7, NASP, ATP2A2, MAP4, COPS4, SNU13, COPA, TMEM165, MYDGF, AHSA1, S100A8, VN1R5, HSP90AB1, RPL29, CDC37, DHCR24, ESYT1, TIMM44, RPL21, TMEM43, SERBP1, SQOR, COX5A, RPL6, ATP5PF, FARSB, PSMD2, IDH1, OCIAD2, HK1, SF3A1, PHF5A, COX20, PSMD8, ANXA4, ILF3, APMAP, RPS9, DPP3, CYB5A, HEXB, TALDO1, YWHAH, FH, RPS4X, CAVIN3, RAB14, GPI, CACYBP, SRP14, NKX2-6, MRPL49, ME1, UBA1, PHB1, LUC7L2, RPS12, RBMX, PSMB8, GSTO1, ACSL3, ERP44, SRSF3, CAND1, ACOT13, CLNS1A, AIFM1, EIF3J, OSBP, GSDMD, JUP, NCCRP1, PSMC3, MAT2A, DTD1, DHX15, PSMD12, SMC2, CKS1B, RPS17, CRABP2, RPS24, ATP5F1A, UBAP2L, UQCR10, VDAC3, MACROH2A1, TPD52, IGF2BP2, PUF60, STRAP, VDAC2, FKBP4, S100A11, SPCS3, ENOPH1, PSMA4, GNL1, EFHD2, IMPDH2, HUWE1, MDH2, ING5, EPPK1, DEK, CHLSN, RAB1A, UMPS, CAPZA1, SLC25A10, RALB, LAP3, DNAAF5, LCN2, SDHA, CLINT1, BZW2, DDX1, MYADM, HSPA5, RAB5A, SKP1, EIF5, KRT36, KRT6A, ASAH1, RPL35, PABPC1, PCNA, PLEC, HINT1, OLA1, ATP1A1, EPS8, DCTN2, CAP1, LRRC47, EIF5A, CTNNB1, RPL38, CTPS1, GIGYF2, RPL14, SNX3, C1QBP, FAH, MISP, TIMM13, MYL6, MRTO4, HSPA8, HBA1, PRDX2, LPCAT2, AGPS, ARPC4, NOP58, ITPA, ADSS2, COPB2, CCT5, PPCS, TMEM109, GCLM, SET, TARS1, COPE, XRCC5, NDRG3, ACTR3, ITGA3, DBN1, PMPCB, TJP2, HSPA9, NUTF2, KRT8, EIF4A1, CAB39, PRSS3, AHCY, HNRNPDL, MYBBP1A, MSH6, CCDC6, IDH2, TOR1AIP2, BSG, DTYMK, PSMD6, SRSF5, TXNDC5, TRIP13, RBM8A, TRIM28, ARPC5, PKP1, SGTA, SYNGR2, CBR1, EPS15L1, RAC1, TOP1, DBNL, UNC45A, CSTB, OTUD6B, NIT2, HAL, RDX, PREP, KRT19, RPS21, GPS1, ANXA3, TUBB3, GTF2I, ERO1A, SNRPD2, RNPEP, PTGES3, BLVRB, PPM1A, NACA, MCM5, SNRPD1, SNRNP70, AIMP1, CARS1, DECR1, DDAH1, MESD, S100A13, MGST2, PCLO, SPTAN1, OTUB1, NUCB1, SFN, TOP2A, VCL, PHF6, SRSF7, RPL5, ARF4, SLC2A1, PCBD1, ATP5MG, SRRM2, AKR1B10, PDIA3, RPL30, MTCH2, SYNJ2BP, KRT31, FAF2, RRM1, PYCARD, AK1, MAP2K1, CBX5, TXNL1, SORD, MYO1E, VAMP8, STK26, RPL23, TGM1, GOT2, RPL8, ARPC5L, SUMO1, APEX2, CISD1, NIBAN2, EIF4G1, HRNR, RBM12, EMD, CAPZB, PPIH, ALDH3A1, SQSTM1, ATG3, GLRX, CCT3, C11orf98, PPIA, CAPNS1, PSMA6, S100A2, CAPZA2, SRRT, ABCF3, YWHAG, TPD52L2, MTHFD1, AKR1B1, EIF3A, TBCB, PRDX6, CAPG, SURF4, SHMT2, PDLIM7, LGALS1, ASPH, RPL27A, KRT23, GNAI2, GRPEL1, HSPH1, RBBP7, STUB1, PAICS, HPCAL1, TFG, PSMD9, SETD7, GFPT1, CLTC, DSG2, HSD17B12, LSM6, CSRP1, MAFK, SAFB, CAMSAP3, PDCD6IP, BLMH, PPIF, NSUN2, MTREX, XPO1, CTSA, CYRIB, PPM1G, HAT1, NHP2, EIF3L, NAPA, ATAD3B, TMX1, EIF4A2, EIF3K, DDX39A, NUMA1, DSP, TOMM70, CORO1B, PTMS, PSMD14, SPCS2, ALDH2, RPL12, PFDN4, ASS1, ATP5MK, DYNLT1, KYNU, SSR1, FAM120A, PLXNB3, MACF1, RPS8, S100A16, LDHB, PTPN1, PPA2, PCMT1, SF3A3, RAD23B, RPN2, RALY, YARS1, AHNAK2, PDCD6, LGALS3BP, GFM1, LSM3, PGK1, DBI, SLC25A3, ALDH3A2, RPS6, DLD, REXO2, MAL2, CRIP1, ECHS1, SRP72, ATIC, PDLIM4, RPL3, HMGA1, MCM6, PFN1, TRAPPC3, SYPL1, RPL35A, CPNE1, SRP9, EWSR1, TMCO1, EIF5B, TMED7, ATP6V0D1, CTNND1, GDI1, MVP, KRT80, DDX6, NAA15, ATP5F1D, ETFB, RPS10, RARS1, CMPK1, MYG1, CDV3, HDGF, KPNB1, NPLOC4, ACLY, NHERF2, PGM3, RACK1, UBE2K, CFL1, ATL3, ANXA1, MYO1C, UBL4A, FSCN1, PYGB, RUVBL1, PSMB4, HNRNPC, APEX1, PSMB1, RRBP1, PLOD1, GOLM1, GLUL, RPL10A, PSAT1, EEF1A2, SERPINB6, ABCB11, ROBO2, TRA2A, LSM2, GCN1, ALDOC, ADPRS, DSTN, KRT10, TWF2, HSP90AA1, GSTK1, ACOT7, HPRT1, HMGB3, PARP1, SND1, MRPS22, MSH2, LSM12, PDHB, GSTZ1, RCN1, RPL7A, CHD4, DIAPH1, CAPN2, RTN4, ATP1B1, PTPA, BCLAF1, TUBB6, HADH, LDHA, PSMA7, RBM39, LYPLA1, CAD, LASP1, ARG1, COX5B, DNAJC9, OGDH, LRPAP1, CCT8, OCIAD1, KRT5, TXNDC17, HSPB1, TLN1, PDCD5, HDAC1, PRPF19, RFC2, CCT2, CPPED1, LMNA, MCTS1, CLUH, DNAH8, CTSB, DDX42, HSD17B10, AFG3L2, DDX47, ACBD3, CD44, PTGR1, PDIA4, CDC42, VCP, LRPPRC, S100A10, CNN3, DLAT, SCAMP2, F11R, RPS20, CNN2, NSDHL, ETF1, MRPL12, DCTPP1, RAB1B, SBDS, AKR1C1, CD63, KTN1, PRDX3, ARPC2, SNW1, RPS3A, ADAR, UQCRC2, SEC24C, PGRMC1, PDXDC1, UCHL3, ATP5F1C, CSDE1, HERC4, ANPEP, ITGB1, TMEM167A, PSMC6, H1-5, KRT13, SRSF1, DNM1L, UBE2V1, NOP56, ALDH1A3, USP7, PSMB7, RPS18, CYCS, EIF4H, FDPS, PRKRA, DAD1, ATP6V1G1, ACADVL, MAP1B, RPL18, MYH9, SF3B2, LTA4H, HNRNPA2B1, MCU, FAT3, AK2, DCTN3, ECM1, RNH1, CTSD, FLNA, ETFA, IPO5, MRPL53, RPS5, IDH3A, MGST1, TPD52L1, RPL17, TXNDC12, RNF213, RAC2, RANGAP1, RPL27, APRT, AP1M2, HNRNPM, STT3A, PDIA6, LSM4, MCM3, TUBB, RPS27L, SERPINB5, ANXA7, RPS13, APEH, PSMD11, PNPT1, EEF1E1, PFDN2, TM9SF2, ST13, RAB11B, PPP1CC, CD9, RPS25, VPS26A, FBL, XRCC6, COPB1, CNP, HNRNPAB, PRDX1, SLC16A1, NPM1, HNRNPH1, GLRX3, JPT1, RPS14, PKM, IQGAP1, ALDOA, H4C1, EIF4E, HNRNPA0, G3BP1, NUP35, PRMT5, PBDC1, PFDN1, CAT, HADHA, NANS, NUDT5, SYNCRIP, LIMA1, NAP1L4, PSMD3, PSMB2, GDA, PACSIN3, FKBP2, ANP32A, HSPA4, NDUFS1, OXSR1, NUCLEOLIN, MYO1B, CLIC4, PAFAH1B3, ARPC1B, CARM1, LAMP1, NIPSNAP2, CUL3, ALOX12B, HMGB1, GBE1, UBQLN1, PPP1R7, GRSF1, HNRNPH3, KRT9, ACTL6A, TMEM33, DENR, PRKAR1A, BCAT1, PSMD10, COASY, GDI2, SH3KBP1, MRPL43, KRT2, MCM4, HTATIP2, WRNIP1, TFAM, TST, KRT1, UFL1, BIN1, EZR, MYH14, PDLIM1, DDOST, BAG6, GOT1, RDH11, FASN, KRT74, NRDC, S100A9, ATP5PB, DSG1, FUBP1, TXN, ESYT2, PCBP2, KPNA2, SMARCE1, NCBP1, GART, RPL36, EEF2, FASTKD4, SLC3A2, RTN3, PEBP1, TBR1, BOLA2, ANP32B, MRPL24, RPS19, HDLBP, SMC3, CALU, ANKS3, EXOSC2, TCOF1, DDX18, COX4I1, BID, ESD, HSP90B1, PIR, CAPRIN1, TPM3, ANXA5, TTLL12, CSTA, TPM1, IARS1, SLC1A5, VPS35, SPR, EHD1, MAGT1, LRGUK, ANXA11, RPS28, RPL13A, NPEPPS, SH3GLB2, SPTBN1, UFD1, CTSC, PA2G4, TP53BP1, CPSF7, SFPQ, TMOD3, ARFGAP2, SEC61B, LAMP2, ADH5, GIPC1, CHD1, UPF1, ENO3, UQCRB, HMOX2, VWA1, REEP5, HNRNPL, ZYX, EPRS1, LARP1, ACAT2, SUPT16H, UCHL5, SUCLA2, LIMCH1, TMED10, RBM25, ATP5ME, SEC22B, LMAN1, GSTM3, ECH1, NAT10, YBX3, CBX3, DPM1, TIMM50, TPI1, AP2M1, APOC3, TACSTD2, WDR1, UBA2, BUB3, DYNC1I2, SERPINB12, GAPDH, RAB7A, RANBP1, FXR1, ECPAS, HNRNPA3, CALR, CHORDC1, BTF3L4, ALB, PARK7, THRAP3, HNRNPK, NAMPT, PPP3CA, SNRNP200, HNRNPF, NACC1, ACSF2, TPM4, MDH1, HSPD1, PFDN5, ECI1, MAPRE1, PPID, U2AF2, GCLC, FLNC, FAM107B, EPB41L2, VPS29, CORO1C, RSL1D1, PCNP, TGM3, EIF3D, PSMB3, GGCT, NDUFB4, PTPRC, SLC25A24, SCP2, UFM1, PSMB6, PRKAR2A, AKR1C3, BMS1, PSMD5, KPLCE, NUDCD2, NEDD8, S100A14, DNAJB11, PABPC4, CDSN, HACD3, NAP1L1, TUBB2A, SUB1, RPL23A, COA6, LTF, P4HB, RAB2A, FAU, NUP93, PSME3, RFC4, ACAT1, TUBB4B, NQO1, BAG3, UBXN1, RRP1, COPG1, CALD1, ATP6V1B2, ITGA6, CASP14, RPL18A, ATOX1, PSME1, UCHL1, CCDC47, CAV1, EFTUD2, RAI14, TIAL1, ARHGDIB, MCCC1, LARS1, NDUFS3, S100P, CAST, USO1, AHNAK, BROX, RELA, RCC2, TCERG1, DNAJA1, NUDC, SNX12, TUFM, ATP6V1A, ZC3HAV1, LBR, BAG2, RPL34, CALM1, FUBP3, PSME2, EIF3E, ARL8B, SH3BP4, DHCR7, SNRPA1, KPNA4, CPSF6, GSS, UBE2N, NDUFA13, RAB18, EMG1, PANK4, RPS27, UGGT1, KRT77, DNAJB1, FLNB, ERGIC1, PMPCA, PDLIM5, ACAA2, RPS2, NEK9, NENF, TSN, HNRNPUL2, ZMPSTE24, SF1, ATXN2L, PABPN1, HM13, VASP, RPL22, TNPO1, HSD17B4, ACO2, TOMM40, MLEC, RPS11, CCT6A, PRPF8, DDX39B, SSC5D, VIM, SERPINB1, CAVIN1, DDX17, ABI1, DNM2, PRKDC, S100A6, KRT17, PSMA1, SPATS2L, ZNF207, RPL11, CD47, YWHAQ, HNRNPUL1, SEC11A, LMNB1, TCP1, CARHSP1, ARHGDIA, TRAP1, ERP29, ENO1, CDK2, FLII, NOP2, MVD, AK3, LRRC59, SARNP, A2M, EIF2B5, GNS, RAN, NUP50, PNPO, RPL31, CTTN, SFXN1, HMGB2, PKP2, CCAR2, NPTN, DSC3, NUP62, PITPNB, SNRPA, EIF4A3, PSMA2, SOD2, MAGED2, TUBA4A, ITGA2, TJP1, RPL13, PNN, PSMC5, USP5, CKAP4, ACO1, CS, FABP5, PITRM1, GNPDA1, RCC1, KARS1, ARL1, GSTP1, ABHD10, UQCRC1, TNFAIP2, SH3BGRL3, CDK1, RPL7, PPA1, NQO2, PRDX5, COLGALT1, IGF2BP3, ACTA2, SSBP1, DPY30, EIF3I, HNRNPR, ELAVL1, VAPB, SNRPD3, SMS, COX7A2, PSMD7, TP53, PCYOX1, MT-CO2, MCM7, EIF2A, TPR, CSNK2A1, IGF2BP1, DHX9, OAT, TKT, LGALS3, COPZ1, RPGRIP1, AKR1A1, GLO1, EIF3F, RPSA, PNP, EIF3G, KHDRBS1, SRSF6, PLS3, SLIRP, PRPF40A, RIDA, AARS1, NUDT21, DUT, CYC1, FUS, NUP205, DIRAS2, CLIC1, VARS1, MAP2K3, PSMD13, TSLIG3B, RPL9, DYNC1H1, TMEM126A, KHSRP, TSPYL2, PGM1, ARFIP1, RAB5C, NONO, EPHX1, PDHA1, EIF2S3, UGDH, HSPBP1, TXNRD1, SAR1A, KRT18, PPP2R1A, MAPK1, PIP, IDE, PRAME, SERPINA7, STOML2, HNRNPU, SEH1L, RPL24, NCKAP1, KRT73, CHCHD3, GSR, PAIP1, KIF5B, YWHAZ, TECR, CPOX, TGM2, CCDC124, EEF1B2, SERPINB3, ATP5PO, ADK, GTF2F2, DYNC1LI1, VAPA, CMBL, COTL1, SRXN1, RBM14, BLVRA, PSIP1, BZW1, PC, YWHAB, IARS2, ILF2, PGD, TES, LAMTOR1, RPS7, SDHB, TBCA, ETHE1, IPO7, PDCD10, GOLGA6L2, NCEH1, UBE2I, POR, STIP1, RBBP4, EIF4G2, POTEF, TFRC, CHTF8, LRRFIP1, STRBP, MAP2K2, HARS1, PLOD3, EEF1D, PCBP1, ALYREF, SLC25A6, NSFL1C, GFUS, SRI, PSMC2, NCAPD2, G6PD, GSN, RPA1, PACSIN2, MYOF, EIF2S2, EBNA1BP2, LMNB2, PPIB, PGRMC2, DSC1, SERPINC1, EMC1, USP14, H2AC21, DCTD, RPLP0, MRPL19, SEC63, PSMC4, FTO, ALDH9A1, RPS16, PALLD, NHERF1, BANF1, IMMT, CCT7, DIABLO, POLE3, PRPF6, RPL10, MTA2, EEF1G, UGP2, PSMB5, MKI67, ELOB, ITGB4, EIF6, IMPA1, NME1, GALNT2, SRSF10, LETM1, GANAB, DNPEP, CALB2, AIP, BFSP2, SSRP1, ACTR2, GAR1, FARSA, VBP1, HNRNPD, GMFB, ARHGAP1, ARCN1, VDAC1, RAB10, NLRP2, NNT, EIF2AK2, PSMD1, ACP1, DCD, AZGP1, COXFA4, S100A4, TPT1, TRMT10C, SUGT1, CUL4B, HEBP1, DDX46, TAGLN2, CNDP2, ZNF185, MARCKS, SYAP1, SMC4, PTBP1, PGAM5, PFN2, PDAP1, SLC25A13, SUCLG2, STAU1, SEC61A1, SH3BGRL, UQCRFS1, EIF4B, API5, CANX, ACTN4, RPS3, PODXL, PSMA3, KRT14, CIAPIN1, TRIM25, PGLS, TARDBP, RAD23A, G3BP2, BPNT1, DDX3X, HGS, PTGES, GLOD4, RPN1, SF3B4, PSAP, DLST, BTF3, MRPS23, NDUFB10, KRT6B, EMC10, PSMC1, M6PR, RTRAF, FLG2, TOMM34, RPS23, DPYSL2, MATR3, STMN1, PHB2, SSR4, LAD1, HTATSF1, FAM194C, PRKCSH, SERPINH1, PMM2, GPRC5A, ADAM10, SRP68, TMED9, EIF3B, EHD4, ABCF1, TMEM205, PLIN3, MSN, GEMIN5, VAT1, SF3B3, S100A7, CEBPB, DDX5, CPNE3, HADHB, RUVBL2, ADSL, EPHA2, CCT4, PPIL1, FEN1, OPA1, TMED5, LCP1, SF3B1, RPLP2, MCM2, SNRPE, CHP1, AP2B1, PSMA5, ALDH7A1, TM9SF4, HYOU1, KRT78, ABCE1, SRSF9, DDX23, PAFAH1B2, MRPL27, CSE1L, SLC25A5, SHMT1, HSPE1, PML, RPL15, APOA4, VTA1, LMAN2, XRN2, PHGDH, F3, ATP5PD, RPL4, PAK2, KRT33B, ABHD14B, PAFAH1B1, TTC1, SOD1, EDF1, AHCYL1, COX7A2L, PPP1CA, SLC16A3, KRT16, EGFR, PRMT1, DDB1, ANXA2, PRDX4, WDR77

Column: 41467_2021_27778_MOESM4_ESM.xlsx-iProChip_PC9-1_cell_DIA-Unnamed_15; 41467_2021_27778_MOESM4_ESM.xlsx-iProChip_PC9-5_cells_DIA-Unnamed_15
Caption: systematically evaluated the iProChip-DIA performance for proteomic profiling of PC-9 cells in chambers with **1**  Supplementary Data 1
Genes (1603): EIF4A2, TJP2, PTGES, RPL13, RAD23A, FUBP1, RPS2, TFG, TMEM205, CDCP1, SNU13, HNRNPDL, CCDC124, LSM12, ANPEP, LDHB, KRT10, VIM, ATAD3B, TACO1, CNP, DAD1, PEBP1, RPS15, NDUFB3, FARSA, VDAC2, ATP5MG, PABPC1, STMN1, EIF2S2, S100A16, PFN1, CDC27, NCBP1, KHSRP, CHCHD3, SH3BGRL, PAK2, MCM5, BLVRB, CIAPIN1, PSMD10, RACK1, PSMA1, BPNT1, MRPL49, ANXA1, COX20, MRPS31, IQGAP1, TNFAIP2, LAMP1, OSBP, IGF2BP2, PDLIM5, ABI1, GDI1, ATG3, PITPNB, PKM, HSD17B12, RPL31, PLIN3, SERPINC1, SNX12, MYG1, DRAP1, CAPNS1, EIF4E, PSMD8, EHD1, RPL7, RPL17, LEPR, HNRNPH3, AHSA1, AP3B1, ERP44, TRIP13, PKP3, MRE11, EMC2, CTBP1, TSLIG3B, CAPZA2, TMEM109, PML, H4C1, GSTO1, CDK6, RPL38, CASP14, EIF5B, ATP5PD, ESYT1, CREBRF, ATP6V1B2, SF1, ARCN1, CUL4B, PLOD1, TIMM50, HDAC1, SPTBN1, DDX23, GALM, CD58, DDX18, FARSB, HSPA5, GOT1, MVD, ANXA5, HSPB1, HNRNPC, SLIRP, TCERG1, CCT4, NDUFV1, CARS1, MGST2, TUBB4B, SERPINA7, ANXA4, DYNC1LI2, TCP1, NPEPPS, PSMB1, NSFL1C, SRSF3, S100A8, PABPN1, HEATR1, SNW1, VCP, RPL10A, TRIM28, NSF, FLNA, ATP5F1D, SMARCE1, GIGYF2, BID, TIAL1, FASN, USP7, U2AF2, GIPC1, DNAJB1, SFXN1, ATP5PO, MOGS, CAD, RAB1B, ALCAM, MCM2, RPL32, HM13, HMGXB3, MYCBP, QPRT, TPI1, ALDH16A1, PGM3, SEC24C, NAP1L1, PFDN2, RAD23B, SAFB, UBXN1, CAPZA1, EWSR1, NUCB1, CD47, FKBP4, CAPN1, HSD17B10, ARL1, ADH5, AK1, ITGB1, PPIB, RPS9, NAP1L4, DNAJC8, PSMA4, LETM1, HDAC2, POR, NCAPH, TPM3, FLG2, LMAN2, TUBB6, ALYREF, ACAA2, RPS20, GOT2, GLOD4, SGPL1, ANP32A, TACSTD2, MYOF, KPNA1, CHMP1B, GSR, ANXA7, DYNC1H1, ARF6, NDUFS2, EGFR, EIF2S3, ETFB, FXR2, ATP2A2, TMED9, GET3, PRPF3, SET, TMED5, CARHSP1, EPB41L2, PPP3CA, PFDN5, UBA2, AHNAK, HSPA9, TUBB, PSMD12, PRDX1, GLUL, TRIP10, EFTUD2, MPRIP, PKP2, UBE2Z, ASS1, TM9SF4, CLUH, EHD4, ILF3, DDB1, MRPL10, EPHX1, CTSC, F11R, NMI, UBE2N, CD44, MCCC1, DSTN, NOP58, COX4I1, TRIM16, TCOF1, DDX42, GLUD1, SUPT16H, C3, PACSIN3, PBDC1, UBAP2L, FAM3C, PSMC5, PAK1, AARS1, FKBP9, GSDMD, SERPINB6, DEK, RPS4X, DTD1, HNRNPD, RPS8, ACIN1, PDIA3, CSTF2, GART, S100A13, CKAP5, TUBB3, TECR, GTF2I, BSG, STT3B, EIF2A, SSC5D, TMCO1, CALD1, SYNGR2, SEC22B, DPM3, VPS35, CSTA, PPIF, NUMA1, SUMO1, PHF5A, PRDX4, CORO1C, PDLIM7, UBE2I, CCT5, DNMT1, GNAS, ANXA11, SNRPD2, ARFIP1, YWHAB, ELOB, NARS1, STT3A, RPS15A, TRMT10C, VPS4B, RNPEP, RBM8A, DHCR7, CHLSN, HBS1L, HSPA8, MRPS2, SERPINH1, GNS, TSNAX, EPPK1, CDV3, EIF4A3, UBE2V2, FLNB, DHX15, CANX, LGALS1, SEC11A, MFF, FIS1, ACAA1, KRT18, SNRPA1, AKR1A1, SH3BP4, EEF1A2, TMPO, SUPT5H, MCM7, STAU1, BZW2, DBI, NAA15, SYNCRIP, TFAM, HNRNPA2B1, HINT1, RPLP0, NUP205, PSMD4, AKR1C2, SEC61A1, PMPCA, ABCF1, SAE1, VAPB, EEF1E1, RFC4, IRGQ, RPL22, CHMP2A, NSUN2, NEK9, RBM39, RALY, NAA50, CCT8, F3, MAP1B, NUDCD1, DCTN1, UBE2R2, PFN2, TBL1XR1, PLCB3, MLEC, CARM1, CPPED1, PUS7, RAB21, FUS, AIP, LARS1, ILF2, PDHA1, SFPQ, SLC25A10, MRPL43, VAMP8, XPO1, EPRS1, PFKP, UBE2K, LRRC47, RTN4, RHEB, YARS2, RPL27, S100A7, PSMD11, TPD52L1, UNC45A, HSP90B1, PARK7, KRT77, M6PR, LGALS3, PCNA, ITGB4, ANP32B, PUF60, RARS1, PLAAT5, IDE, PSAP, TPR, BAG6, ARFGAP2, MRPS22, EIF2B5, PPID, TTC1, FTO, BTF3, UQCRFS1, TXN, PDLIM1, UCHL1, PSMD14, PFDN4, TXNRD1, HNRNPK, LGALS3BP, PTPA, MT-CO2, PSMF1, PPP2R2A, FHL2, MYO1B, ACACA, ENO2, HPCAL1, PSMD2, RTCB, PPA2, CLINT1, PSMC6, MAT2B, POLE3, LSM2, CCT3, KRT5, SH3BGRL3, RPL21, IMMT, TOP2B, EXOSC4, BOLA2, TMEM106B, REXO2, SPCS3, GCLM, DYNLRB1, RPL4, UBA1, CYB5A, SRSF5, PSME2, TP53, UFM1, UGP2, CRYZ, PDCD6IP, PPP1R14B, RAB10, TOMM40, RFC2, PTGES3, HNRNPAB, MRPS30, TARDBP, RBM25, SMC2, MCM3, DDX46, XRCC6, LASP1, RBBP4, PSMA6, CUL3, MSH6, CYCS, PAICS, STK26, HEXA, ACSL3, PTPRC, MTA2, EBNA1BP2, NAT10, RPS18, MARCKS, NUP155, PAPSS2, HSPD1, YWHAZ, RPL6, PSMC3, STUB1, ATL3, RAB43, RPS23, SSB, HSBP1, DENR, PSMD9, SGTA, HEXIM1, CD63, EIF3B, CCDC6, FKBP1A, TIMM8A, IDH3G, STAT1, CTSA, ACOT13, CCDC47, RPS5, CAB39, COPE, ARPC5L, ETF1, STX17, SCP2, KYNU, ELOC, POLR2B, PRMT5, PGLS, EIF3G, PRPF19, SUGT1, PSME3, OTUD6B, CSTB, ADK, GTF2F2, SPTAN1, SLC25A5, CPSF6, LRRC59, SND1, SEC13, CHORDC1, PRDX5, PTGR1, EMC1, SRI, HNRNPR, DHCR24, PAFAH1B1, ST13, PRMT3, SF3A3, JPT1, NLN, ABCF3, ENOPH1, CAST, RAB18, PRDX3, LUC7L2, PPP2R1A, NDRG3, AGPS, PPP6R3, ACTL6A, PPP1R7, PRKAR2A, CD9, VDAC3, SMARCA1, TPD52, MAP4, COXFA4, DLD, DIS3, PGRMC1, MCM4, DNAJA2, OXSR1, KHDRBS1, DSC1, COX5A, KPLCE, CDC42, NUP214, PARP1, FAM107B, VWA1, ARPC1B, PCMT1, ANXA3, NCKAP1, MRPL12, ERP29, TPT1, TWF1, NANS, ARPC2, AIFM1, MAP2K1, VASP, PSAT1, ATP5F1C, RPS3A, OLA1, RTN3, IDH1, MRPS28, MRTO4, S100A11, KTN1, BTF3L4, TSPYL2, RRM1, KIF5B, PSMC4, PGAM1, ECPAS, RAC1, HMOX2, GMFB, JUP, DDX21, DIRAS2, DSG1, ATP5ME, PPL, TMEM167A, PDLIM4, FKBP2, EIF3I, LSM4, ACTN1, NME1, TXNL1, RSL1D1, TJP1, S100P, SMC1A, MISP, FASTKD4, SDHA, CFL1, TPM4, FMR1, TMEM33, NLRP2, RFC5, PDCD10, CLIC4, DYNC1I2, NUDT21, MSH2, AHNAK2, CD2AP, SLC16A3, SRP72, PSMB6, EEF1B2, RPL13A, CLNS1A, SNRPB2, ATP5F1A, GDI2, HNRNPH2, FABP5, MAPRE1, VCL, RPN1, VPS26A, CUTA, RPS14, RAI14, MYBBP1A, RPL7L1, CUL1, KRT7, DDX47, PPME1, SNRPD3, HDGFL2, IMPDH2, RRP9, KPNA4, RPL23A, GLRX, NUDC, LCP1, ATXN2L, ACTR3, AKR1B10, ILKAP, SLC25A24, HARS1, PSMC1, GLO1, EIF6, LCMT1, MYH14, COPS7B, KRT9, DCD, MYO6, KRT19, API5, NUP153, CAPN2, RPL7A, RCN1, CALU, DBNL, NACA, RRBP1, DNAJC9, TBR1, THOC2, OAT, TSN, PLXNB3, PRKAR1A, CSNK2A1, TMEM43, MAL2, YBX3, COTL1, RPL35A, FUBP3, FAT3, ABHD14B, VAPA, CAPRIN1, ZYX, PRKCSH, RPS16, SPCS2, SRSF1, SAMM50, YARS1, GFPT1, VDAC1, ARPC5, EIF3J, NCEH1, GSS, CDKN2A, DDRGK1, ATP6V1C1, NQO2, DPM1, ACTN4, DDX5, EMC10, CBX3, RABGAP1, MDH2, EIF3E, RPA1, NUDT2, APEH, EZR, MACROH2A1, YLPM1, PCBP1, RUVBL2, BANF1, UFC1, LCN2, SH3KBP1, CCAR2, AP2M1, H1-5, DHX9, UFD1, CTTN, GTPBP4, BUB3, TRAP1, USP5, DCTPP1, EEF2, EEF1D, CNIH4, SNRPA, PODXL, SF3B4, ALB, CKS2, S100A14, VAT1, DCTN2, HNRNPA1, DDX17, FKBP10, IST1, CTNNB1, RCC1, WDR1, SRM, NUP62, APOC3, PRDX2, PIR, EIF4G2, SEC61B, UMPS, USP14, PSMB4, MBOAT7, TLN2, PEA15, POLR2L, BLMH, LAP3, CSNK2A2, GRPEL1, MRPL45, NOP2, EIF5A, VTA1, KARS1, COLGALT1, APRT, EIF2B2, APMAP, MACF1, CPSF7, ARPC4, PRKDC, HDLBP, OTUB1, HK1, SEH1L, ERLIN1, EFHD2, AKAP17A, HRNR, RPS7, IRF2BP2, TPX2, ELAC2, MTCH2, ARPC3, ECI1, RBBP7, MYADM, RPL18A, PCNP, LMNB1, ACAD9, RPS24, ADI1, PRKCI, PGAM5, RPL15, COPZ1, TMEM97, PALLD, RPS28, UGGT1, PSMB8, ARFGAP1, RNH1, PPIH, UHRF1, RPL3, RTRAF, DTYMK, CCT6A, PSME1, GALE, SORD, PLOD2, EIF3D, FAM194C, PGRMC2, AKR1C1, COX6C, TALDO1, HTATSF1, HACD3, PGD, CPNE1, CORO1B, SRSF7, PYGB, RPL12, HOOK1, S100A4, ITGA2, CAV1, SOD2, BROX, SSRP1, ALDH3A1, NPTN, EIF2S1, HMGB2, BAZ1B, PREP, YWHAE, ATP5PF, OSTF1, RPS21, ALDH3A2, PGK1, HADHA, IPO9, ERGIC1, S100A2, APOA4, RPL24, CBR1, MRPL19, PRPSAP2, RPS11, MAGT1, ESYT2, KRT16, ANP32E, CTSB, MCAM, COASY, CSRP1, KPNA2, CYRIB, S100A10, HPRT1, PPIL3, NDUFS3, DNPEP, DIAPH1, KPNA3, DPY30, WDR70, HNRNPM, RPL30, KRT17, ZNF185, ARHGDIA, ACADVL, UROD, FKBP3, GSTP1, UBR4, SRSF6, PPM1G, ACOT9, RANGAP1, SSBP1, XRCC5, FBL, KRT6B, POLDIP3, NNT, COA6, SF3A2, ALDH9A1, TMED7, ACO2, MBL2, MRPL40, LSM3, MCM6, TST, ALDH18A1, LTA4H, NUDT5, RAB7A, PITRM1, PSMA7, DLST, OPA1, NKRF, PMM2, CACYBP, UBLCP1, HMGB3, PAFAH1B2, PGM1, CISD1, HYOU1, ABCB11, CALR, SLC16A1, ALDH7A1, PLS3, KRT1, GMPPB, PRPF6, RPSA, DCTD, TGM2, SRSF10, RPLP2, PIH1D1, LRRFIP1, AKR1B1, G6PD, CNDP2, ALDH1A3, KRT14, DIABLO, TXNDC5, EIF3F, PFDN1, ACTR2, FSCN1, ETFA, PHGDH, CNOT1, FAN1, PHB1, RPL34, DDX3X, PRDX6, SHMT1, SNRNP200, KRT78, SRRT, IDH2, PDCD6, UBQLN1, YBX1, NONO, CAP1, RAB1A, PSMB5, CSDE1, RPGRIP1, PYGL, LIMA1, SQOR, CTNND1, RPS27L, EMD, EIF5, ALOX12B, UBE2V1, DLAT, SERPINB1, PRPF40A, WDR77, PLOD3, AIMP1, COPG1, RPS12, HSPBP1, DBN1, CSE1L, PABPC4, TIMM13, MTHFD1, EPS8, SNRNP40, TUBB2A, ADAM10, PELO, LPCAT1, TARS1, BRK1, MAP2K3, CMPK1, COPB1, CALM1, CKAP4, SKP1, PTMS, CMBL, HNRNPA3, BLVRA, HEXB, POTEE, FUT8, GRB2, NPLOC4, HMGB1, CCT7, RPL14, HAT1, ENO1, EMG1, CCT2, ASPH, NDUFS4, RCC2, DNAJB11, H2AC21, RBM14, ME1, NUDCD2, KRT8, ITGA6, SCAMP2, TWF2, HSPA4, KRT80, RANBP1, SPOCK2, DPP3, TUBG1, PNP, LRPPRC, FEN1, CYC1, SRP14, MGST1, SNRPD1, LRPAP1, PPM1A, EIF4H, PIP, CAVIN3, VPS29, CHD4, UCHL5, DDX6, MYO1C, PDHB, PPP1CA, TTLL12, GNPDA1, ARL8B, SLC25A13, NDUFB10, NCAPD2, TOMM34, SMC4, ANXA2, MRPL4, RRP1, CAND1, SMS, NQO1, TGM3, ADSS2, ITPA, PRAME, ARHGEF1, SYNJ2BP, BCLAF1, ATP1A1, STK24, PPIA, PSMD1, LMNA, FAU, PSMA5, PDE12, DNAJA1, PRPF8, MPST, ATP5PB, ATP6V0D1, LPCAT2, PPP4C, COA3, IDH3B, HSD17B4, LMAN1, ANXA6, FXR1, MYH9, GSN, MYL6, FAF2, RPL29, NPM1, HNRNPUL1, CASP8, CFDP1, EIF4G1, GAPDH, COX5B, NUDCD3, ESD, MAPK1, CLIC1, PSMD13, AK6, SF3A1, PRMT1, FAH, CLPX, MAVS, APEX1, GGCT, HTATIP2, SF3B1, CHMP4B, PAIP1, CAVIN1, SLC7A5, RAB11B, ERAP2, IDH3A, NCCRP1, HNRNPA0, IGF2BP1, PTPN11, TRAPPC3, ENAH, PSMB7, RAN, TNPO1, ENO3, FLII, TRA2B, PA2G4, HSPE1, ACO1, STIP1, MAGED2, AGK, PPARD, CNN3, HDGF, NT5E, RAB9A, SRXN1, GAR1, FLNC, SPG21, DDX39B, PFKM, MAT2A, CTPS1, TOP1, PACSIN2, SFN, NCBP2, RPS19, PPCS, AP1G1, PTPN23, PSMD3, SEC63, GPS1, RPL5, ERO1A, NDUFA10, HSP90AB1, CASP3, TBCB, TKT, KPNB1, MYO1E, DDOST, IGF2BP3, ABHD10, CEBPB, AP2S1, ALDOC, GDA, ZMPSTE24, GBE1, DNAH8, RPS13, SF3B3, NOP56, RPS6, NUP210, TRA2A, RAC2, LARP1, LMNB2, GPI, TAGLN2, GLRX3, SHMT2, COPS6, DNM2, SBDS, PSMC2, BZW1, IPO5, CDC37, AP1M2, SYAP1, UQCR10, RPL18, MESD, PDCD5, YWHAG, HMGA1, TMOD3, ARHGDIB, EIF3A, AFG3L2, OSBPL9, RAB2A, RELA, CHERP, RPL10, MCTS1, GCLC, MRPS23, LYPLA1, CBX5, RALB, PTPN1, CRIP1, PLAA, SEC31A, CSTF1, ATP6V1A, PKP1, CERS2, GSTZ1, HNRNPUL2, ACAT1, SYPL1, UQCRC1, NAPA, VPS4A, BIN1, TM9SF2, DNAAF5, RPL27A, KRT2, BCAT1, PSMA3, CD2BP2, EIF3K, TXNDC12, UBA3, TMED10, YWHAH, SRP68, EXOSC2, H1-10, COPS4, ECH1, TXLNA, SLC3A2, RDH11, HNRNPU, ATIC, RAB5A, ADAR, NDUFB4, CAPZB, HNRNPL, SNRNP70, ATOX1, PMPCB, TOMM70, TES, UCHL3, RPL9, TXNDC17, EEF1G, PRKRA, FH, OCIAD1, UQCRB, SUCLG2, RAB5C, RPN2, THRAP3, EDF1, G3BP1, QDPR, MSN, SSR1, DDX1, PPAT, HUWE1, AKR7A2, PPP1CC, GFM1, SPATS2L, GSTM3, CNNM3, NIBAN2, LDHA, ALDH2, COX7A2L, THOP1, TUBA4A, FDPS, DYNC1LI1, RUVBL1, ITGA3, BAG2, IPO7, SLC25A3, CPNE3, MATR3, HADHB, SERBP1, PSMB2, SUCLA2, SNRPE, SLC25A6, PDIA4, HEBP1, COPA, CALB2, ATXN10, ADPRS, RPL11, NRDC, CRKL, RCN2, TPM1, SRRM2, PDAP1, GPRC5A, ADSL, SLC2A1, RDX, DNM1L, ATP5F1B, NASP, ARF4, GMPS, AP2B1, ACLY, ATP1B1, UPF1, UBE3C, KRT13, PPP1CB, PRSS3, ACP1, NIFK, UGDH, GCN1, DDAH1, PHB2, NDUFS1, SF3B2, QKI, HADH, AHCY, PSMA2, AZGP1, CYB5R3, SDHB, RPL23, STOML2, SKIC8, S100A9, DARS1, CKS1B, VARS1, UPP1, MRPL58, NACC1, AP1B1, TPD52L2, GNAI2, RAB14, OCIAD2, PSMB3, STRAP, ACOT7, CNOT12, NIT2, PPA1, SARNP, PSMD6, PNPO, CNN2, PFDN6, CS, ARHGAP1, ME2, RPL8, DSG2, ALDOA, MYDGF, SMARCA5, GEMIN5, RPL36, HGS, DDX39A, FAM120A, RPS10, TRIM25, RBM12, SERPINB12, MTHFD1L, LUC7L3, PNPT1, MRPL24, COX7A2, RPL35, USO1, RPS25, DPYSL2, TMX1, HSPH1, RPS27, SLC44A2, SRP9, CDK1, COPB2, MTREX, IARS1, MDH1, TUFM, RTF1, PPP4R1, LAMP2, NAXE, SNX1, NAGK, PPIL1, YWHAQ, LRGUK, NAMPT, CYFIP1, GLS, DUT, RPS3, HSP90AA1, NUP93, PTBP1, SERPINB5, PRPS2, SSR4, ZNF207, NUCLEOLIN, PYCARD, P4HB, DSP, AK2, CPOX, CLTC, ELAVL1, UQCRC2, GANAB, SRSF9, CAT, PDIA6, XRN2, SUB1, SOD1, TLN1, CAPG, PCBP2, PAFAH1B3, MRPL21, RAB6A, CRABP2, MCU, HNRNPF, PLEC, EIF4B, NEDD8, NHERF2, NHERF1, TSG101, RBMX, BAG3, NUP50, EIF2AK2, ACSF2, LBR, GSTK1, DDX27, LTF, MAP2K2, TBCA, ETHE1, ABCE1, EIF3H, KRT6A, IARS2, HNRNPH1, CTSD, PSMD5, EIF3L, OGDH, ECHS1, NCAPG, TFRC, EIF4A1, MVP, SMC3, C1QBP, NDUFA9
